Paper: PMC5071887 (part 2 of 12)
Gene lists read by software from the paper's tables and supplementary files (Rummagene). Names were converted to human gene symbols, whatever the organism studied; row order is not kept.

Column: srep35270-s4.xls-HNSC_0_2_hESC-Gene
Caption: Supplementary Table 1-3
Genes (1492): ARHGAP29 UBA5 SPATS1 MEX3D ROPN1 CCDC74B DLG4 KRT1 ADORA3 SRF BAD OR7D2 CYP2R1 IL11RA CCNL2 PPCS TAOK1 IGF2 PCDH15 EDAR TAL1 GDA SLC25A11 FAM131B ACSM2A PSRC1 ANKRD7 PPP1R8 COPS7B LAD1 CRP YTHDF2 S100A2 PLA2G2E SLC6A9 TRAK1 DSC1 FANCD2 SH3GLB1 AADACL3 ZNF782 CDIPT ZNF564 SARS2 SLC13A2 AP1M2 OPRL1 MRPS15 PSMC4 TAS1R2 UACA MLC1 TESK2 IMMP1L ANXA1 EML3 ITGA2B SNTG2 MPP3 FANCE GUCA2A CCDC17 HBS1L ACP1 API5 CDT1 GLIPR2 AATF MAN1A2 NADK SLC41A3 ASH1L MLST8 OTUB1 SPRED3 THRAP3 OLFML1 HBG2 SCGB1D1 PARP9 CKS1B UPK1B RASAL1 CR1L EXOSC10 BCL2A1 ANKRD28 PKDREJ S100PBP AJAP1 MAP3K6 OR5M11 ZNF263 SNX7 COL9A3 CALB2 CHMP5 CDCP2 PLXNB2 TYMP VILL OGG1 CASR ICAM5 CADM3 USF2 VPS52 DUSP8 HRAS ENTREP1 SRARP CRTC3 PIAS3 FAM90A1 F2 ATAD3B PTPN22 ACTN3 DYNLRB2 SLC35F3 LONRF2 DZIP1L DHPS SEC22B FANCC ALDH2 DDX59 COL9A2 PTPN11 PRICKLE2 ANGPTL3 HSPG2 TRIM63 KCNK4 SNF8 KRTAP10-3 ZNF654 SPTLC1 NR2C2 ALDH3B1 AMIGO1 MRPL37 RORC MLX PCSK7 GNA15 WDR3 HLA-G ATP6V0B MAP1LC3C RNASEH1 CYB5D2 UCHL5 ZNF699 CASQ2 ACER3 GREM2 FBXW8 TMC5 PPFIA4 SLC66A1 NKAIN1 EEIG2 MPZL3 CILP2 ZNF763 CSF1 MAGEA1 IFT122 SPN TMCO4 AGMAT AGBL1 ITPR3 LGMN PHF13 TGFBR1 ZMYM1 KANK4 ALDH4A1 ETAA1 CHI3L1 PTPRG OR13C5 CCL25 SYCP1 ELP1 RPS3 GBA1 PSMB2 MLN ZNF570 SRRM1 MST1R CPT2 USP44 LIMK2 DEDD RBM45 MATN1 JARID2 KLHL9 CPNE4 NFYC BICD2 ANKRD13D PDZK1 BTBD8 LTO1 LIN28A ZNF490 DNAJC5G NAPB FRMD3 CTNNAL1 NAGLU PDPK1 PLOD1 ZNF560 LBR LCE1E AQP10 EGLN1 AMBP ASGR2 CA14 ANAPC1 CAT SLC28A3 KIF27 TAS1R1 CAVIN4 MS4A4A PLEKHF1 ZDHHC18 PRR21 TENT5B EIF2B3 HBE1 GJC2 NCSTN SLC35E2B ODR4 LRRC19 ACER1 AMMECR1L TMEM147 DEF6 TMEM203 SLC2A1 KCND3 ZNF44 NCDN OR10J5 FOXD3 H3-4 GPR153 ERI3 XRCC6 GBP3 DUSP6 PLEKHG2 STK17B PRSS53 SPRR1A TAF5L SMCP XAB2 PHKG2 APH1A PRODH2 ANKRD27 NSD3 CYP8B1 TRAM1 PADI1 CCL7 ASPM UAP1L1 ZNF697 HOXC11 NPPB TMPRSS5 HECTD3 DIRAS1 ZNF598 JAK2 SHQ1 OR13D1 ADAMTS4 ZNF799 ODC1 EIPR1 SCAMP2 DEFB116 OXTR RSAD2 ATCAY RAI2 ELAPOR1 GRK7 ZNF20 MORF4L1 MRPL23 SUSD3 ATP6V0D1 DNAJB8 ARHGAP27 FNDC5 ACACA RNPS1 CLC ARIH2 ZNF644 TLX3 ZNF439 MOV10 CCR1 UBE4B DMKN IP6K1 SPATA31G1 SLC27A3 SLC2A5 ECSIT SMPD1 BMERB1 CC2D1B PPT1 TFAP2D SLC12A8 KLF9 TPRN FTCD RFC5 NASP EPHA2 TTC13 FBXO27 KLHL17 VANGL2 PRSS38 MTO1 APCS VGLL4 MPHOSPH10 ADD2 MUC1 SLC44A2 FANCA GRIN1 HRNR PHTF1 MTHFR NBPF3 RGS18 SMYD2 ZNF382 DDI2 FAM120A TULP4 UBA52 KCNJ12 NOX3 CYP2A7 ASRGL1 DLGAP3 ZNF69 SLFN12L HSD3B2 ELAVL1 PPFIBP2 RER1 ARL6IP1 GTPBP2 RNPEP H3C13 CNR2 AQP9 SCN10A MED8 TICAM1 OR10R2 TAGLN3 GSDMA HOMER3 ASNSD1 CYP4A22 SELENOH UBE2G2 WDR88 MAP4K1 IFNK TXNDC8 PPIH HSPA12B CD6 OXCT2 LRRC32 TOE1 ZFP37 PABPC4 ZNF80 BUD13 PABIR1 CD74 PRSS23 HSD17B2 S100A10 FHL3 UBE3C LPAR1 LMCD1 TRIM46 GSTM4 ENTREP3 RRAGC MRPL54 CAMK1 ADORA1 TBC1D15 ABCA4 ZNF507 EPHB2 IFT38 SPATA17 OR56A1 ERMAP SAFB2 ELAVL3 GRM7 NR4A2 DCAF1 ADCY10 TSLIG1 ATP2B2 NPR1 THEM4 BCL2L11 NR1I3 OR13C4 FKTN MKNK1 STOML2 QTRT1 MACO1 PPARD FBP2 KPNA1 FAM131C TMEM215 TDRKH CST7 AOC2 NCAPH2 EPHX1 SH3BGRL3 DOCK6 MESD SH2D5 ZNF420 PDGFD CD22 FGF19 CDK2AP2 MTCP1 DDAH1 TRMU C3 ZBTB20 GXYLT2 TRIM17 KDM1A DRAM1 SEBOX PEF1 ZNF737 ZBTB5 RPS6KA4 ZDHHC23 CARNMT1 CDC42BPA ACTA1 JAZF1 SLC11A2 CCDC83 TIMP4 SLC2A7 EDN2 TMEM116 ZNF500 ADIPOR1 ADAM15 CYP4A11 HIVEP3 FADS2 ALPL IRF2BP2 IFT74 MPEG1 ELF3 TRAF6 LCE2B ITGA9 RPS10 RABIF DAP3 FBXL20 SNRPF MYOM3 IFNA16 CD1E RAB26 GAN RAB13 C1orf146 EAF2 C4BPA UPK3A AKAP19 SF3A3 SNX33 HRH2 UBIAD1 ZBTB7B TMEM53 NUDT8 PTCH2 SLC6A17 ATP1A1 PEX19 VSX1 BRD1 ZNF844 FCN3 KANK3 P2RX4 VAPB KLHL26 MAPK12 CISH EP300 GOLM1 ADCY5 OMP GRHL3 GLIS3 CCL3 TMPRSS13 KPNA6 CDKN2A JUP FMO4 DARS2 DEFB112 MRPL10 CYB5R5 GHDC WNT11 STX6 TEKT2 CHDH PPP2R5A ICMT KRTAP4-4 RDH8 AK2 NBPF15 NBPF10 MRPL21 CATSPERT RAB5A CRTC1 PLAAT4 FAM117B BOLA3 ZNF709 NMRAL1 ALCAM TCHP RBM4 NPHP4 CRIPTO MLLT1 ZBTB3 DAAM2 ZNF287 VGLL3 SERPINA5 ZSCAN10 PDIA5 ABCA7 CACHD1 OR52A1 NAALAD2 OR5M10 LRRC43 KRTAP9-9 OTUD7B CATSPER4 ZNF556 DENND4B DNAJB4 AMPD2 SPSB1 CMPK1 TMEM219 CELA3A ARRDC4 NDUFB6 IQCN ZNF443 NDUFS7 KRR1 TMCC1 ZBED4 C1QC LINGO2 TMEM59 ZNF436 TIMM44 NCF4 VASN HAPSTR1 SLC25A20 LCE3A CAPZA1 MANEAL CRCT1 DMC1 ECE1 HP1BP3 AGTR2 ZNF785 OPN3 TIMCC ZNF536 SFN ZKSCAN4 GNL2 ZC3H11A OR5L2 KIF1B NMB S100A8 IMPG2 H1-0 EIF3I PGLYRP4 SBK1 LMOD1 ZBTB17 GPR37L1 TMEM39A PKLR POLR3H SUMF1 RHBDL3 FBXO42 ASAP3 S100A7A DMAP1 SERINC2 CDC42 ZNF682 PYHIN1 BRD10 DNAI1 TAF1L GBA2 OR5F1 DHCR7 EPS8L2 OR10K1 AQP7 DNER SPP2 GPN2 B3GAT3 MRPL55 DHX38 PYGO2 WNK2 POLR1C ADAR TNNT2 CCK NBR1 HDGFL3 ACER2 LCE1C TMEM231 POU3F1 GPATCH1 ZNF146 CABP4 EGR4 PLCD1 CRYBG2 NLGN2 PNPLA6 TCF12 CCDC27 GAPDHS MAN1B1 COX8A HMGN2 DCDC2B NGF CD96 BTBD2 STX17 HLA-A DNAH8 WARS2 PSMC3 KLHDC7A EPS15 HEMK1 CUL9 ELOVL1 GKN1 NPPA SCMH1 CLIC5 CRBN ZNF433 KCNA10 TREM2 FAM120AOS TRIM4 HSD17B3 NSUN3 GNPAT KDM5B NOL9 PLIN5 PLA2G2D ALDH1L1 ABCA12 RBM34 ATAD3A TAF15 ZNF561 SYCP2L NUCB2 LCE2A GPR137 PTPN3 CLEC4G OR4X2 SHISAL2A TBCE ALOX12 SPATA6 RNF39 HSPB7 YBX1 SLC71A2 FOXJ3 CHCHD4 ZNF568 CFHR1 IRAG1 CHRNB2 PSEN2 ETV7 ZNF208 EYA3 PRICKLE4 SESTD1 CLIC3 GPHRA WNT7A ZNF136 LGALS9B CFH ZNF558 ANKRD35 KISS1 FBXO7 ALS2 WNT4 EFHB PROK1 IQCC RNF19B FKBP6 CLCN6 SHE ZC3H8 ACBD3 PTGER3 UTP11 KCNV2 RSKR HLA-DRA ARL6IP6 MUC5B TEX55 SLC9A4 SLC38A11 GLP1R PRKRA DPP7 CSTPP1 KRT34 UQCRFS1 NUDC SEC23B NAGPA GMCL1 RCC1 PLIN3 PANK4 SELENON BARHL2 HAX1 C11orf65 OR10Z1 STAT5A UBAP1 DMBX1 CLCNKB ASGR1 SAMD4B C1orf94 LUZP1 DNAJB2 NR4A3 CSMD2 HCRTR1 CLEC4D MEIS1 TGIF1 OR4S1 POGZ STMN2 CDCA3 CTRC BSDC1 SCGB2A1 WTIP SLC22A15 NPTXR SPIN1 CACNA2D2 GET3 SLC27A2 SLC2A4 INVS CHORDC1 AGTPBP1 ERBB4 DRC4 TOPORS TFAP2E SLC30A1 TEKT4 OR51B5 UGT1A4 HRH1 CELF5 UROD OSBPL7 HBD DCTN4 XIRP2 IL33R ARHGEF16 UBE2Q2 CEP164 RAB34 OSBPL10 KRT17 TSBP1 SLFNL1 RIMKLA TP53I13 TIPRL RNF32 DCLRE1B DES TPRG1L CHRND SPESP1 SMAP2 CD86 PSMD8 ZNF441 YWHAH APBB2 PBXIP1 FEN1 ACAP3 IL6R ORM1 KLF4 S1PR3 CA6 VIM SMPDL3B NF1 MTF2 HLA-DQA2 HTR3B HROB OR52B6 ZNF681 STARD10 ZNF143 IL16 WASF2 MFSD2A COASY GMEB1 C1QB MGAT3 CREG2 TMTC3 POPDC2 MUC16 NPR2 XRRA1 ALDH3B2 RCAN2 SATB1 ASB17 NUBP2 MTX1 SYT2 OR13F1 RGS3 JMJD4 CELA2B ZNF181 CDYL2 TIMM17A CLEC4F KIF18B CACNB4 TMEM107 SCO2 SIRT2 TXLNA TLE1 ADM2 INSC LRRC1 RNGTT MYBPH IL22RA1 DOCK7 AIDA EDA RIMS3 MUTYH ANO5 FAM107A GJB5 AHNAK2 RORB UBL4B PLA1A ANGPTL7 OR5K2 BNIP5 KCNQ4 IFNA6 VPS72 CEMIP2 HTATIP2 RGS17 ZNF189 SLC35B4 CSPP1 NCOR1 GLRX2 PRELP C11orf24 NEUROD2 TTLL12 OR6K3 TRIM49 AMPD1 TALDO1 HAO2 GKN2 KRT39 NPHP3 TXNIP HSDL1 ACTR2 MAL AIRIM SYNRG PANX1 CCDC89 ANAPC2 SLFN11 ZNF710 SPI1 C1orf159 DIO1 APOB ATP5MC2 UBXN10 NSUN4 SEMA4C NME7 PROX1 VEGFB ATP6V1A DNAJC10 AASDHPPT NNMT TRIM26 DCAF12 CSDE1 TMEM161A FMNL2 LRRC14 LGALS7B NDUFB10 ZMYM4 SEZ6L2 KLHL10 ZNF362 NDUFS8 FBXW10B TTC21B SPC24 ZNF626 TBC1D5 BIK SPRR1B CCR4 SLC20A1 ZNF687 B3GNT6 POU2AF2 FBL LTAP1 PLIN4 KRT32 ZNF778 OR7E24 MAN2C1 OR52E4 TATDN3 STX12 RLBP1 LRRC41 REV1 RCOR2 TRIM62 SERPINA1 OR56B4 THBS3 TNFRSF1A OPTC ZBTB2 ACSM3 UXS1 PLA2G2F PLK1 CCDC18 GPR108 FBXO40 MRPL9 PLEK ATP5PB EDEM1 ATP8B2 ARHGAP33 KIF2C ARID1A UBQLN1 PAFAH2 CTH TUBG2 ZNF684 MYL1 EFCAB7 ABHD10 IL17REL RAB8B CYP4B1 YY1AP1 IPO13 HSPB9 KRT25 CTTN SP110 TRPM5 AGAP1 OR2H2 INPPL1 SLC25A23 CDK11A COL11A1 LCE4A ZKSCAN2 TSPAN16 AOPEP RNF208 OR6N2 EPPK1 ANPEP NRAS CARNS1 HHIPL2 TTC22 CIITA ADGRF4 IER5 PGM1 MRPL35 TRIM67 KCNA2 TMED5 PMVK PSMD3 CDC73 GNAI2 ZNF101 GFPT1 ID1 HNRNPK SH3GL2 WDR6 ISG20 OR5M9 PPIAL4G SFT2D2 TMEM109 ARL4C PLXDC1 CFAP92 LRRIQ3 MAP1S NUP210L ZCCHC17 MEF2A TH CFAP68 S100A16 ETNK2 TMEM183A CRISP3 CALML4 MMP1 FLOT2 GIPC3 IFNW1 RGS2 GLYATL2 NIPAL3 OR5AK2 HNRNPR RPS27 CALCB SSBP1 SLC19A2 ATF7 GLIS1 KLF17 CD81 NME6 LHFPL4 PTPRR C2orf42 KCNK17 ALG9 HPDL FGF6 DNALI1 RAB11B TSPAN8 ACAT2 OR6K6 LRRC3B AUH RAB3GAP2 NECAB2 CSF3R UAP1 EVI5 MIIP TMEM125 PRDM4 EPS8L3 PDE1A THAP10 ARL13B RGP1 RBM42 TAGLN2 IFNA21 CSRP1 PLCH2 NDUFA13 PSMD1 OR2AE1 DPF1 TRIM50 CRB3 BRPF1 TACR1 ZNF708 OR7G2 ZNF678 RGS19 FASTKD5 REDIC1 APLNR TEAD3 STIL SYF2 SLC16A1 PIGW BMAL1 S100A14 UBA1 CYP4Z1 OR5AR1 H4C9 OR7G3 ELOF1 MACF1 OR10W1 PLPPR1 GSTA1 ECRG4 PIK3IP1 TFB2M PDPN OPRD1 SYTL2 CEP97 USP3 WWOX LSM4 DYNC2H1 ZYG11B UBA3 ASCL4 EFNA4 ASPHD1 FOXE1 INAVA PLK3 NPAS2 RCC2 ENTPD3 DDI1 ECHDC2 PODN DEGS1 CELF6 OR6Q1 TMEM80 ZNF165 PRPF4 TMEM63B HSD3B1 MYF5 ADI1 C16orf86 MFAP5 PRRT3 GSTM2 RTKN SMPD4 HHLA2 IFNA4 ERRFI1 COQ8B GCM1 RHOU ERAL1 OSCP1 COL6A6 CCND1 ZNF554 OXSR1 LRFN2 AIP BLMH RPL3L ULK4 HCN3 TFB1M DNAJC8 HTR1D CZIB CD1B ZNF486 NGEF TMEM200B MED18 PNO1 RPS8 PEX14 TTC39A CSK SSBP3 PRPF40A FAM151A SCAP CMTM8 ABTB2 ILF2 EIF3G OR1M1 CAV3 RIPOR1 TPRKB AKR7L GFI1 DNHD1 SF3A2 STT3B PDIK1L TNFRSF9 RALGPS2 CHIT1 FLG2 NUAK2 ZNF205 GJC1 TNFRSF25 SSBP4 ELL FGD3 RRAGA DPP8 ATXN7L3 PRKCZ DAPK2 CST9 TBX21 TSC2 GKAP1 MYH4 BCAR3 WDR73 IL1B AKR7A2 SPO11 SNAPC2 XKR8 CFAP141 UBXN11 FOLR1 C1orf162 FNDC7 SSX5 METTL6 MMP28 EZH1 CCDC142 TMEM98 POLD4 MAP3K9 CD101 SLAMF8 BMP8B NMNAT1 ACTL8 CENPN ILRUN FBLIM1 USP48 CLTA TUFT1 ZXDC CLIC4 ANKRD49 ATP2B4 RABEP2 SLC30A2 ST8SIA2 WDTC1 AHCYL1 KANK2 PTGFRN BLVRB SH2B1 KIAA2013 FAABTP PHF2 MRTO4 PRDM2 ADCK1 OR52N4 SYNCRIP CEP350 RPL31 RNF2 GPR25 NFATC3 PEX5 KRTAP5-4 LIX1L GJA8 YRDC KCTD20 PTAR1 SIGMAR1 SPON1 ZNF491 TMC1 AVPR1B VAX2 TKFC MPP4 PKNOX1 FGR WNT9A HDAC10 DNAAF10 PIGO PRPF38B TIMP3 USP45 KLHDC7B SEMA5B TNPO2 FLYWCH1 CCDC88B SLC22A3 ABTB3 TSPAN2 MXRA8 PIP5K1C DBF4B DNAJC22 ZNF764 SYNC OR5W2 DENND2C ENO1 FANCG FRG1 TTLL10 SLC16A14 AGER MAP2K1 HARBI1 CTR9 INTS3 EID2 PADI2 LRFN3 ZNG1F ZNF266 LRP8 COL8A2 IGFALS RSBN1 CD160 KCNK6 DMRTB1 PGM5 POLR2L ZC3H12A ZNF414 CD84 SLC1A7 DDX49 FMN2 KBTBD12 LRRC8E FOXRED2 TCHH NPHP1 SIGIRR ATF4 LCMT1 OR51Q1 PPIE OR9G9 CDR2 CD247 WDR5B PRSS3 MPDZ OVGP1 IFT172 OR2D2 MTF1

Column: srep35270-s4.xls-KIRP_0_1_hESC-Gene
Caption: Supplementary Table 1-3
Genes (2189): ANKRD13D ECPAS ZNF684 IFI30 NDUFS2 SHISA5 OVOL1 PLCG2 MYH4 C1orf94 ANKS1B NECTIN3 SFMBT1 KPNA7 RORC LRRC37B MMP17 TDRD10 MEPCE DEPDC5 NXNL1 NIBAN1 KLHL17 DNAH14 SCN2A CCDC191 MYO1D ESR1 LDHB ZNF514 LMBRD1 ICA1L RASEF ALK MOGS OR5T2 CREBZF HSPBAP1 ZNF98 E2F8 TXNL4B TSBP1 ERC1 CD46 GPD1L COQ8A RNF10 PLXNB2 SIGMAR1 HNRNPUL2 GCLC PLEKHG5 LHX1 AATF CHAF1A COPA NSRP1 MYCBP2 IGFN1 TMEM106A ERN2 GKN1 ZNF317 TMF1 CERS6 RASSF10 MDGA1 NLK DCAF1 OR1F1 WTIP CIMAP2 TAS1R2 VASN DDX20 ZNF469 LINGO4 FBL HTR6 OR10C1 COPG1 MCM3 MUC5B ST7L MYH15 DRAM2 STAC AP2B1 MAPKAPK3 SACK1G FNBP1L RBM15 GGN IL5RA CEP104 CCDC144A EGLN1 MINAR1 CTTNBP2NL LTBP4 DLEC1 DNAJC16 PEDS1-UBE2V1 ABCA12 MYL9 CCDC63 CEP126 RGL1 KIAA0319L NISCH OPN5 TRPM8 GGNBP2 CNTN6 KCNH8 SLC47A2 PCBP1 PTCRA SLC44A3 MGAT3 TPH2 COASY MAP3K6 DPY19L3 TMOD1 FCER1G CAMTA1 KLHDC8A INO80B DYNC2H1 KIAA0930 ADCY9 KLC4 APOB SHE SLC19A2 OGFRL1 MLST8 DNAAF10 PTPRN2 MNT TESK2 PLEKHG7 ASAP3 DLX3 CLCN7 HLA-DQA2 ELF3 OR14J1 ZP4 ARRDC1 BIN1 TMEM205 PGBD1 OSBPL11 GTF3C3 SYT14 FADS1 POMGNT1 ERP29 MMP13 ERAL1 PPP6R2 KRT9 MRPS15 GJD4 CLSTN1 LAPTM5 TMOD4 VIPR1 RBM6 RPL11 FCMR RBM42 ALDH3B1 CFAP276 ROGDI COL11A2 TRIM2 HOXB9 H6PD WDR74 ANO9 SCO2 KRT8 ALPL NBPF3 ZNF627 WTAP GIGYF1 ODAD4 ORC4 SMYD5 CARNS1 TTC39B SHC1 PPIA LDLR BPIFB3 KIAA0586 TAS2R39 PIGV DDX54 PPM1A PEX14 CTDSPL EIF3L FGF19 CYP4A11 RANBP2 ZNF700 YAP1 MRTFA TCP11L1 CILP2 ZC3H6 ABI3 FBXW12 ERBB2 CELSR1 APTX FEM1A PHIP PPIB ELL SH2B3 CCDC88B SF3A2 ALG9 MLLT3 TREX1 CHD5 PCSK5 OR13F1 SIPA1L3 ITGA3 KMT5B SPIN1 ADAMTS17 POU5F2 EDEM1 SLC6A15 MORC1 RUNX2 INCENP GPN1 RUSC2 OSCP1 FH HOXA3 RPS6KA1 NPHP3 FHL3 FOXE3 RNF115 LETMD1 PRDM2 AGMAT OR52D1 FBRS ZNF687 TENT5B XIRP1 MTMR9 SLC9C1 EFCAB5 OR8I2 OVGP1 KRTAP4-6 NAGLU PARN PLCXD2 NAV1 CRTAP ZFYVE9 RMI1 ERBB4 SEMA3F UROD HPS5 USH2A HDAC5 KCNK15 TMEM220 NCOR1 HELQ MFSD12 TUB CEP85 TCP11 BLMH CEP350 SFI1 RBM14 OR7G3 NCSTN GRIK3 PLA2G2D PHRF1 DISP3 YJEFN3 SESTD1 BNC2 KRTAP10-11 RLF ZNF846 BNIP5 DRD4 QTRT1 MIX23 HMGCL SYNGAP1 RAB3GAP2 MTIF2 UBA2 SULT1C2 RORB BRD10 NPHP1 ZNF512B SIN3A MICALL1 ADGRB2 APLP1 TLE4 FZD4 PLOD1 TCIRG1 PRSS23 RFX3 DNAH3 CIP2A GABRD NEUROD1 PRDX6 HNRNPU ABCA2 AMPD1 TP53BP2 RPS8 AMPD2 SLC4A1 NBPF10 NOP58 NRAS EEFSEC PFKFB4 UBTF ZNF14 ZCCHC14 GLIS1 NRG3 CBLB MS4A12 PIK3R2 PEX12 ECHDC2 TRAPPC12 PAK4 GTF2I TRPM3 NDUFV1 CILK1 EEF1G ANKRD7 SRSF5 IQCB1 ABCC1 LURAP1L STUM MADD MIOX TPP2 TTI1 TRPV3 FKBP11 INPPL1 DUSP11 CC2D1B IKBKE KIF6 INPP5D XAB2 SPAG17 IL1R2 PRELP NDUFS3 CWC22 GNAS ITGA4 DSN1 BARD1 SCAPER MTOR ABCA7 PLEKHH3 SMPD4 INTS15 TMC7 LIG3 PEX39 ZNF799 CR1L INTS3 OR5D14 OR8U8 SNAP47 BICDL2 RUSC1 MMP27 SLC35G3 SLFN13 OR4C15 GTSE1 ECEL1 LIMK2 CARM1 CCL23 CRTC3 PRR23E NPL ALOX12 FMO2 INSC CACNA1D ANKRD36B S100A3 BAK1 OR4C3 CNOT10 ARHGAP42 RNF25 TMEM53 CELA3B PTPN11 INPP5B NUP133 PIAS3 USP45 CENPF ZNF626 MRPS10 FBXO28 KCNH1 RAB3GAP1 POU2AF1 AGRN LYZ MAPK6 TGIF2 FBXL2 CNTNAP3 KCNMA1 OSBPL10 ZNF681 TRHDE ACER1 RFC5 GFI1 FMN2 HEG1 OR2AG2 TBX10 TMC3 EEF2K SYT13 NBEAL1 MTMR14 SOX15 NPRL2 FASTKD5 CRIP3 MAST3 FCGBP PIK3C2B TRIP10 BCL2L1 PODN CLEC2D INTS7 RNF20 ZNF597 SLC1A7 PLPPR3 PPP4C ADSL SLC25A44 SYNPR TSPAN16 CCDC141 GAS2L2 RND2 ZNF598 EVI5 INKA1 DARS1 MUC2 BPIFB2 ADAD2 TMEM132D SPINT2 CRTC1 NIPSNAP2 ACAA1 ILDR2 MED24 CD22 SNX7 SLC35B1 EHMT1 PRAMEF12 CEP78 TRIM46 NTN3 TCF7L1 PML SCAMP2 ARID3C TRIOBP STAC2 FPGT-TNNI3K ALS2 ZNF609 PLEKHO1 JUP TESMIN MYT1L ZFP64 SPMIP6 NUDC ELAVL1 KLHL18 ERI3 LMX1B ENTHD1 CDCA8 GPR37L1 SACM1L INS-IGF2 HSD17B8 OR6N1 GJC1 ARHGAP29 TRPM7 NUP153 A2M LGALS9 PCBP3 SPAG9 PALB2 RBM24 BYSL LPAR1 ADGRL4 VLDLR SUMF1 ANKS1A FAM110C PMFBP1 AQP10 PLXNA1 TRAP1 FLRT1 NDUFS7 SRARP SCAP ITGA10 RFX5 DUOX1 SLC13A2 PTPN22 TRH SPINK4 PNPLA6 CACNA2D2 ABI3BP CCNE1 TMEM132A TBL2 PPFIA4 TTLL3 CSPG4 PRC1 VPS13D PAF1 SRRM1 ZNF830 FAM151A CYP2A6 OXTR ILRUN VGLL3 ZNF439 OR5F1 GCOM1 CAMP DHCR24 ATP2B2 KIAA2012 PHF23 PRICKLE2 MAST2 HGD PUM1 HIPK1 TBCB TCHP RPTN GLDC ITPKC OR51A7 C4BPB CENPL KDM1A DNAJC10 MON1A DUOXA2 TTBK1 NCAPH SRCIN1 TYRP1 ATF7 SLC16A14 ZNF607 SCAMP5 ACSF2 ZNF425 SPTBN2 IL36R ZNF697 OR5T3 ANKRD30B PNO1 CCDC87 OR9G9 TMEM202 CNTNAP1 MYOM3 EPOR CUX2 MACF1 ZNF567 BSCL2 ZNF260 NIPSNAP3B PDIA5 ALKBH3 KRTAP5-5 GEMIN4 ITPR1 TRIM25 KIAA0513 ZNF254 FANCG EPHA3 SMCHD1 ZSCAN12 GATC SAMD14 KRT37 PRSS3 NBPF14 GNB1 PDCD6IP OR56A1 COL8A2 IL22RA1 CORO1B CHRM1 TCHH DCPH1 BEST4 DNAJC14 KLHL31 OR5A2 CALML4 TRIM22 ARHGEF10L OTOG IFT38 MYCBPAP COL24A1 CCT4 SLC27A2 ZFP36 TRIT1 PSMB4 SLC2A5 RIPOR1 CUL9 CR1 ZDHHC7 TTC14 SLFN12L SLC40A1 PTPRN MAML2 ANGPTL8 LARGE2 RPL19 TP53I13 UBE3B CAPS KXD1 HAO1 BCAR3 STARD3 RSBN1 DENND4B CTLA4 PDE3B SHANK3 PARVG CASP9 CARMIL2 CLCF1 ZNF599 CSF2RB CCRL2 RIF1 PROM2 NT5DC1 MRPL10 POLDIP3 IGFBP4 HRNR TMCC3 SCYL2 NADK MLIP CCDC80 ZC3H11A FBLN5 BAAT E2F2 PDCD2L TAF5L LRRC52 MRPS14 DAPK1 PARVB SF3B4 CBX6 LRRC46 HOXB7 SLC7A9 TMEM203 KRTAP10-6 USP21 ADAM20 DNAAF4 PDZRN3 CPS1 EFHB KRT38 EPB41L1 NCAN CTSD ZMYM1 FUCA1 FOXD4L5 MAP4K4 SECISBP2 EPS8L2 RFX8 DCHS1 RABIF SEZ6L2 TAF15 PTGFR TXLNA RASGRF1 TJAP1 FCGR2A UPK3A TBX3 NAGK HHIPL2 ITSN2 TAF1L RIGI OR10Z1 ZMPSTE24 PITPNM2 LRRC55 RBM5 PLEKHM2 GNAI3 PARP14 KATNIP ANKRD49 CASC3 LRP5 MRPL9 SRGAP3 DCUN1D3 KANK4 TEKT5 HNF1A TRIM45 LCE2A SLCO3A1 RAN HSPG2 APOL4 OR6A2 MYLK ELOA PLCH2 CEP97 FOXJ3 ADAMTS18 BCAS4 RNF168 CDH1 NEK7 IDH2 RGS1 APOBEC3F KLHL11 EAF2 TOE1 SMC1B TRPM2 ITGA11 PRKACG AKNA TRNT1 STOML2 SREBF2 ADAM15 PPARG MRGPRX1 ATXN7 UBOX5 C2orf69 RNF2 SYN2 TMCO4 ZNF408 ATP13A2 ST6GAL2 SYNC SYNM RPL24 HMCN1 ADAMTS7 DCLRE1B USP5 HS2ST1 GYS2 TRPV4 EP300 KRT33A CRNN EIF3G CD84 ZNF189 SULT1C4 STON2 ATM ALG2 PRIM2 MYO1C KRTAP1-5 DSG3 CRYBG2 TMEM245 NDOR1 DEPDC1B KLHDC4 WASF2 KRT40 ZNF493 PAXIP1 TXN ATP5PB TRIM33 RPRD2 SCN3A ETNK2 SUSD4 ABTB1 SPATA6 SHMT2 PNPLA3 SRRM2 KCNJ4 MARCHF2 USP31 LPA KRT2 OR4D11 DEFB118 LRRC25 HECW2 DIS3L2 SMPD1 MPEG1 RRP36 ZSWIM5 SSBP4 MED1 ZNF257 USF3 TNFRSF25 GPD2 LRRC40 OR51T1 GINS2 KRT13 NDUFB4 TTN UGT1A1 PLXNA2 LSP1 OXCT2 ACO1 ZNF791 KANK2 ZNF558 ATP2C1 TRIM62 PCSK7 FGF3 ATP6V0B JAK2 NCR2 CERK TMEM125 ARHGAP45 NUP210L LRRC8E DHRS3 RAB34 OR5H15 HAP1 POGZ POLG GOLPH3L KDM4B ACOT7 FMO1 NLE1 POLQ KIF1A TGFBRAP1 MLXIP FGFRL1 TYW1 C1QTNF6 ACTR2 PDE2A SPC24 CPNE4 USP35 ZBTB11 RANBP3 TLCD1 CHDH VTI1B GNL2 WDR3 ACSM1 DNAJC25 ZDHHC18 PHF2 ZNF507 PGK2 PARS2 PSMC4 SNTG2 GORAB ZNF136 GTF2H4 ZNF85 GMPPB TSLIG1 ELAVL2 PLAA DLG1 ZKSCAN2 RGS18 DRG1 AQP11 FSTL1 ATP6V0D1 TRIM38 BACE1 PER1 GPSM2 LRRK1 USP28 SLC47A1 ZNF653 KIF1B KRT75 LUC7L2 SMC5 KCNC4 OBSCN DBNDD1 TRANK1 RABEP2 XYLB ROMO1 GRTP1 UBE2I NUMA1 PRKCZ MRPL3 ATXN2 TSHZ2 VAT1L SIK3 MGAT5 NPR2 RAD51AP1 PTPRR LDLRAP1 SPRR1A JAK3 PPP4R2 SLC38A3 CSNK1E OTUB1 ZNF506 KRR1 DEUP1 ADGRD1 GBA2 KRTAP4-3 PBXIP1 ZNF30 SHC4 NF1 AKR7A3 ZAN LSM12 KALRN KDELR3 CREG1 TASOR FERMT3 TAS1R1 EIF4ENIF1 CELA2A ZNF568 SDF4 TKT RPRML APCS RAP1GAP CCR3 BEST1 EFNA1 C2orf81 KIF27 LPIN2 TBC1D8 PGR DNMT3B CDC37L1 SNIP1 ARHGEF3 BIRC3 OSBPL6 MUC6 EXOC4 TNKS SEL1L ALX1 FOLR2 DCTN1 COL6A6 SOST CHST5 COL18A1 ERMP1 PCSK4 ASH1L TSPEAR ADAP2 CCNE2 AP4E1 SLC16A4 SBK1 F2 PSD3 POLD4 HDAC9 QSER1 IL4R AMOTL2 CDC20 ATF3 ANPEP IL1RN GPBP1L1 COL19A1 FOCAD SPEN FMOD MUC16 ANKFY1 PUM3 HNRNPM ECSIT EPHX1 CASP1 LAT MRPS5 OR5M3 TPR STXBP5L SH3RF3 CCDC74A PRKCB SYCP2L NUP210 DHX58 MSL1 RPL6 FBXO27 BUD13 TDP1 ULK2 DNAH7 RFPL3 KRTAP10-3 METTL22 TTC38 MYO18A SEC23B RBM15B RCC1 ECE1 UAP1L1 ITGAE AP2A2 RAB3D FBXO6 STK40 TRAK1 ZNF341 RBM45 ZNF561 ARRB1 CEP15 TTF2 PLEKHG2 RGS3 SBF2 MEF2B ZBTB3 FGF6 PRR5L WFIKKN1 TRIM63 FANCD2 RGPD5 FAM193A ARHGAP15 INO80D PDE11A EIF2D CST1 SLC35D1 ZNF654 LRIG2 IQCN REXO1 ASB7 CTH CPSF7 CCDC66 C19orf47 CSMD2 TMEM200B ATXN7L2 TUT7 MKRN2 SZT2 SV2B CADPS2 ANO5 ZNF569 CDH26 THNSL2 ZBTB9 TBC1D15 FLII SFN ALS2CL PLXNB1 AAK1 TEDDM1 CDC37 TMEM81 PLRG1 PIF1 KCNN3 CORO2A EYS ZNF385B CAPN11 PALM2AKAP2 ALX3 YIPF3 ADNP IQCE SLC28A1 RERE UBR2 LRRC41 DIP2A PHF1 KCNT2 APOBR LBR LSM14A KCNK5 SMARCA4 KIF2C NUB1 SLC5A6 CRTC2 RNF123 ACER2 PSMA1 IVL TIPRL OR52B2 PEX16 IGSF22 TAB1 ABCB9 OR56A5 GLYATL2 ITM2C PLXND1 ANKZF1 SEC22B CEBPA EIF4G2 DNHD1 THBS3 LRRIQ1 CD274 TTC7A RPL3L SLC25A38 RGPD3 ZBTB7B TRMT1L PEAK1 IPO9 MARK2 ACSM2B TPX2 HEATR5B SLFN11 HDAC11 CYP11A1 CCDC13 NBR1 CUL7 DNAJC5G CAD HCFC1R1 LSR ACTA1 TMPPE CD81 C1orf159 GRB7 ZNF443 ARID4B PER3 AHCYL1 SERPINA1 NUBP2 DOCK7 DAZL CLTA MYBPC3 BOC UNC50 CCDC17 ZXDC ACACB TREM2 CFAP68 BRCA1 TUBB4B CLCN6 RPL13 AADACL4 MUC13 ZNF232 ZNF844 RPL10A ADCY5 SLC22A13 RPL22 TSPYL6 SLC16A1 NAP1L1 CFD ABHD10 ACSM3 CADM3 SP110 TMEM51 PPFIBP2 RCE1 TOP6BL ANP32E ZNF644 SARS2 KLHL27 ANKRD27 TRIM56 PRICKLE4 WDR62 TRPM5 MSANTD4 APEH SPNS1 CATSPER4 RLIG1 BRSK2 PADI3 RBM19 FMNL2 OTUD3 PAMR1 GUCA1B FRMPD1 RAF1 SCRN2 F13B DUSP3 GADL1 EIF2S1 SPTA1 COG8 PPP1R10 TRIM71 ZNF730 SLC6A9 TUT1 KAT7 RAD23B ARFGAP3 FANCL PABPC4 SPDEF HEATR1 SEC13 NGLY1 RAC2 ZNF143 NAALAD2 MCHR1 ASB16 HAPLN4 SERINC2 MYO7A METAP2 DRD1 AHNAK IFT57 C1orf146 FBLN1 UBE2R2 LASP1 LCE3D OR7E24 ZNF709 CFAP300 GTF3C1 CATSPERG RNPS1 ZNF20 PEX10 STIM1 RDX CAMK1 ALPK3 OR8H3 IMMP1L CERS2 THOC2 EXD2 MYBPHL MRPL45 GRIP2 IFFO2 OR8J3 SCUBE3 IGF1R COL28A1 SUGP1 PPARD NSUN3 SLC35G5 GOLGB1 ATAD5 CACHD1 SYNE1 LRRC43 TCTN1 SEMA4D PITPNM1 ALDH1L2 COQ8B KDM5B PBX2 NFE2L2 CLDN7 MOK SUN2 ABCF1 TIMM50 ACACA GMPR SPTBN4 UBE4B GNG12 BMP2K ANO1 STXBP2 DAZAP1 TMEM52 TMEM9 CADM1 PILRA PGLYRP3 PPP1CA DDX39B TMEM69 RTKN NFIB GSTA2 PLIN2 MCAT KRT17 WAPL FMO4 OR6Y1 BFAR PPIE USP48 COX8A RYR1 TNPO3 BPIFB6 PSMD8 RHAG SHD CCDC88A PROM1 THAP12 UBA5 ICAM5 IFNA16 TGFBR1 TBC1D5 KCTD20 KCNV2 CLEC16A CXCR4 RGS7 TRIM11 FNBP4 TTLL1 ITPRID2 RHBDD2 NHSL3 PLIN4 KPRP NCAM1 ZNF266 TLE3 PTPRD AMDHD1 SIGIRR TGFA TAP1 CSDE1 COL27A1 ZNF492 GATAD2B FAT3 SREBF1 OR10J5 ARL6IP1 SUPT5H CD209 CACNA1B TBCE GABRB1 CCDC142 IGSF3 TRPC3 CD86 PLEKHA6 ZNF208 BCAR1 WNK2 SHOC1 WDR87 DDX59 TGFBR2 A2ML1 HMG20A COL22A1 ANKK1 TSHZ3 KRTAP10-12 SCP2 SUPT6H AGTPBP1 RAB26 PKP1 PHF21B PIP5K1B RIOX1 RIC3 DDX52 HS3ST2 FBXW9 ZDHHC5 ZNF101 DNAH1 PADI4 WSCD2 ZMYND10 TENT2 PTPN3 TRPM6 PTPRF SPRR1B IARS2 SLC20A1 TRPV2 ADCY10 DHX9 FBXO11 SLC27A3 ZCWPW1 TOPORS SLC14A2 EEF2 KCNC2 ZFP14 KCTD10 ABTB3 NRXN2 AIM2 GCC2 RRP9 ELAPOR1 SIDT2 PPP6R3 SRL EIF4G3 CCDC28B MUC21 ACLY ARHGEF19 LGALS9B PCGF2 LRFN2 SPAG16 CBY1 PLCL2 SDR42E1 FILIP1L RER1 STAB1 FAAP24 FBXO22 RBP7 GPR83 ANKRD18A CHIA JAGN1 HEXIM1 ACY3 SLC19A1 LEFTY1 CELF5 PRDM16 EDAR CHKB HSD11B1 BUB1 FBXO10 ATP11C S1PR4 CLIC3 LRPPRC CFAP410 F5 SNAPIN HSDL1 ITGB5 SNX29 CREB3 CEMIP2 EMILIN3 TPP1 PIP5K1C TPRA1 ALDH4A1 TENT5C IRAG1 ITGB3BP TMEM115 PIK3C2A IL10RA UGGT1 CADM2 DEDD H2BC21 SLC6A17 SMC2 ORC1 ANKRD35 R3HDM1 EPN3 GPHN CACNA1S CIITA OTOGL ARHGAP31 MORF4L1 AP3D1 GLIPR1L2 GJB5 TSC2 IKZF3 PPP1R15B LGALS12 HIVEP3 MAGI1 SLC44A2 CAP1 CSTPP1 UBIAD1 C1orf21 IGFLR1 PLEKHH1 TNR ADAMTS10 EPHB4 PGAP4 CCKBR GLMN GSTM1 LHFPL4 SCMH1 ZNF676 C9orf153 TMEM219 PHF12 TCHHL1 DNAJC6 PPFIA1 APOL1 ESF1 GATAD2A HSDL2 HNRNPK USP3 RAB3A PXN ZMYM6 ZNF433 DENND2B PARP3 GRM2 AHDC1 FBXO40 SOX6 NEO1 CA9 MEIOC SLC30A3 TNP2 ZBTB5 STARD10 ZNF146 EARS2 TAL1 NKX2-5 PAFAH1B2 ADGRF1 WDR75 NTAN1 CAPN12 GSTP1 C3AR1 ATP2B1 PYHIN1 UPF1 PARP1 LRRC8C SNRPE ZHX3 SLC12A4 CATSPERB CFHR1 CHRNB1 TUFT1 SFPQ BTG2 MESD ABCA1 FBLN2 SSH2 DDX56 TNFRSF1B CAPN5 SCN1A ZNF76 EZR FANCI HRG BTBD8 IPO13 IL34 PNPLA1 CELSR2 SLC39A7 PROS1 CDC42 IGSF10 ADORA3 NFATC2 DDX43 ANKRD10 EPHA8 COL5A3 ZC3H12A ITPR3 CRBN HTR3A SETDB1 CALCB ACTG2 SCG3 RUVBL1 CCDC18 PCNT AMHR2 FOXC2 FBXO47 ACSM2A MUSK WIPF2 AOC2 SEMA6C MRGPRX4 TEK PRELID3B SENP3 CAPN7 AKT2 IRF2BP2 VWC2L ANKDD1A LEFTY2 ABCC10 NANS TSPAN2 TBL1XR1 RAD54L2 ENDOD1 ZNF780A ISLR MEGF6 ZBTB20 MMEL1 KAT2B ZNF44 KNTC1 TIMM44 KLHL12 SYNJ2 MTF1 CHADL TTYH3 GHDC DEFB110 DCDC1 ZNF75A SNRK PARP15 SETBP1 LRRC56 PRUNE2 AGBL1 RNF166 HRCT1 LIMD1 CDH12 AGBL4 RHPN2 P2RX5 CHRNB2 PDIA4 ZNF691 TUBB4A BHLHE40 IL1A TTLL6 DOT1L NCCRP1 ZNF169 PRKN SLC15A2 ZNF585A ABL2 SNAI2 HNF1B NGFR CREBBP THUMPD3 ROPN1 OCRL PGM1 CDHR5 POLR2L TDRD6 ADAR ARID1A ACSBG1 ZNF823 PTPN14 NCK2 VAV1 GMCL1 TBC1D24 VPS13A VSTM2B REM1 OR13C5 PDZK1 CCDC171 BSPRY ZNF436 ZNF93 ASPM KIF7 CCR2 HMOX2 MPHOSPH10 NBPF1 ARL6IP6 SHB NKIRAS1 ZYG11B SAFB ACO2 PKLR ENTPD3 RDH8 SLC35B4 ZNF557 XIRP2 HAAO ENPP4 MEI1 SYTL2 YWHAH GRIN3A UBR4 ATP1A1 ADARB1 FAAP20 RNF208 POTEC LRTM2 GOLT1A KIAA0825 UBB INVS OR5I1 CPA4 IBA57 SGSM3 APC2 CST5 PFKL DNAH9 DENND4C IL17RC RCOR3 FLAD1 PEF1 CHRM3 FBN3 CDKN2A PIGQ WDR72 CACNA1I PIK3CB OR13J1 ZNF43 LBP TMEM204 NCKAP5 SLC35F3 ZNF688 CFH KDM4A LRRC1 FOXD2 RGS21 SYDE2 WNT10B PIM3 INTS5 CDKN2B KLHL26 POU2AF2 SIPA1L2 SGK1 MIEN1 AARS1 TAF1C IGF2R ZNF337 EPS15 RAD9B KCNA2 UNC13B CORO6 PODXL2 GPATCH1 DRD2 SLX4 ATP6V1B1 MELK NEK10 RANBP9 REV1 ANXA4 IFT25 PHACTR4 VCP OR10A5 PTPRG KRTAP5-4 LYST SCN9A CLEC4F SLC2A4 NCKAP1 CABLES1 ST8SIA2 MRPL54 KIFC1 CARHSP1 ITIH1 PRR16 TULP1 XYLT1 HNRNPL WDR91 HLA-A IL21R CAPN2 NPHP4 SLCO2B1 TMEM88 ALAD MYH13 NOTCH4 EHMT2 MYBBP1A IMMT ATP8B3 BSDC1 CGN CLCNKA C11orf65 SYT9 WSCD1 RPS10-NUDT3 PWP2 CCDC62 TXNIP ZNF99 RAB38 COL4A3 GTF2IRD2 NDUFB10 ESPN PSMC3IP CASZ1 DUSP6 GLYR1 C1orf54 OR4X1 AMOTL1 POLR3C GNAI2 MYH9 CKB TSTD2 FUT7 ABCA13 HCRTR2 PRKAR2A CCIN ARFGAP1 BAP1 BBX RPRM NKX2-4 NTRK3 C16orf86 FAM187B SRSF6 CLIP3 CARD19 C3orf18 CCR5 AMIGO3 DCAF6 ZNF462 ZNF658 NTRK2 KCNAB2 XPO5 NOL9 SCN10A RGPD4 KSR2 PPP4R3A HFM1 HDAC8 RHOC TRIP4 MYO1F NHLH1 ZNF181 MAP3K9 VGLL4 DSCAML1 TOM1 SLC25A42 SLC1A1 ATP1B1 CD58 TMEM107 CXCR1 DDI2 TIGAR CALU ALDH1L1 ADPRS TEX10 RCOR2 FLG LCAT PNRC1 POLDIP2 CA10 JARID2 ZNF253 ZFP30 FREM1 CYB5R5 CHI3L1 SATB1 RRP7A TUT4 SH2B1 CRISPLD2 ALDH2 DNAJC13 BIK KCNJ18 LONRF2 ALKBH5 SLC28A3 WDR59 CTNNAL1 ZC3H12C LYSMD1 DOCK6 NSD2 SRSF4 PLK1 KHDRBS1 XPC FAM221A CALCRL KBTBD3 SETD5 TTPAL MED13L THSD4 HMGB4 QTRT2 EVI5L RIMS3 PIWIL4 SMAD3 CCDC38 LCT DPP3 CD96 UBA52 EPRS1 DZIP1L NUP98 ARAP1 CRISP3 NLRC3 FTCD KLHL9 SMARCC1 IP6K2 PMEPA1 SETD4 MAU2 MRPL17 GRM5 ZNF536 DGAT2 RND3 STX17 ZNF699 SCYL3 PTCH1 CBFA2T2 TDRD7 LRRC4C SLC9A1 GDA MAN2B1 PANK2 P2RX4 KLHL21 RPN1 ZW10 TEKT2 RGP1 TNRC6A IPO7 GPR20 GAS2 KCNQ1 CACNB1 TLN1 DEF8 MITF RRN3 COL6A5 NFATC3 ZNF708 ARMC5 CCDC39 IQSEC1 GRAMD1A HSPA6 RFC4 FGR HIBCH TOP3A SSBP3 MYO9A ZNHIT3 LRFN4 CLDN25 MYCT1 SBF1 ANGPTL3 DEFB113 EMG1 GRAP2 RBM34 MYH8
